Source: Rummagene, which extracts columns of genes from supplementary tables. Genes are given as human symbols even where the study used another organism, and not in the table's order.

Genes (9): APC, EGFR, CDKN2A, ATM, CTNNB1, BRAF, AKT1, ABL1, ALK
Column: jci-136-194708-s232.pdf-2-Hugo_Symbol

Genes (12): HNF1A, GNAS, ERBB2, EGFR, GNAQ, IDH2, IDH1, FBXW7, JAK3, ERBB4, FGFR3, FGFR1
Column: jci-136-194708-s232.pdf-3-EGFR

Genes (7): NOTCH1, NRAS, KDR, PIK3CA, KRAS, NPM1, MET
Column: jci-136-194708-s232.pdf-4-JAK3

Genes (9): SMAD4, PTPN11, TP53, PTEN, SMO, SMARCB1, PIK3CA, STK11, RB1
Column: jci-136-194708-s232.pdf-5-Unnamed_0

Genes (8): EGFR, ERBB2, ALK, ABL1, APC, CDH1, CDKN2A, ATM
Column: jci-136-194708-s232.pdf-8-Hugo_Symbol

Genes (11): GNA11, MLH1, KRAS, IDH2, FGFR3, FLT3, FBXW7, KDR, MET, JAK3, IDH1
Column: jci-136-194708-s232.pdf-9-ERBB2

Genes (10): PTEN, PDGFRA, PTPN11, PIK3CA, RET, RB1, NOTCH1, SMAD4, NRAS, MLH1
Column: jci-136-194708-s232.pdf-10-MLH1

Genes (13): ATM, APC, CDKN2A, CDH1, JAK3, KRAS, FLT3, ABL1, EGFR, FGFR3, KDR, ERBB2, ALK
Column: jci-136-194708-s232.pdf-20-Hugo_Symbol

Genes (13): SMARCB1, SMAD4, RET, STK11, RB1, PIK3CA, MLH1, PDGFRA, PTEN, SMO, KRAS, PTPN11, NOTCH1
Column: jci-136-194708-s232.pdf-21-KRAS

Genes (13): IDH1, CDKN2A, ATM, FGFR3, ALK, ABL1, EGFR, APC, IDH2, GNA11, FLT3, JAK3, FBXW7
Column: jci-136-194708-s232.pdf-23-Hugo_Symbol

Genes (12): RET, MLH1, KRAS, NRAS, SMARCB1, SMAD4, RB1, PTEN, PIK3CA, NOTCH1, MET, KDR
Column: jci-136-194708-s232.pdf-24-KDR

Paper: PMC12904726
